Gene lists read by software from the paper's tables and supplementary files (Rummagene). Names were converted to human gene symbols, whatever the organism studied; row order is not kept.

Genes (29): ARID1A, CEBPA, EPAS1, ESR1, FOXA2, FOXO3, GLI1, HMG20A, HNF1A, HNF4A, JUN, MTDH, NFE2L2, NKX2-3, PPARA, PPARD, PPARG, PPARGC1A, RORC, RXRA, SMARCA4, SREBF1, SREBF2, STAT5B, TCF4, TFEB, TP53, YAP1, ZBTB20
Column: hcg-17-e004674-s001.pdf-20-NFIC

Genes (15): BTG2, FOXA1, HDAC3, ID2, KLF11, MEOX2, MXD1, NR3C1, NR3C2, NRIP1, NUPR1, ONECUT1, RBM39, TGIF1, TGIF2
Column: hcg-17-e004674-s001.pdf-21-RORA

Paper: PMC11651355
